Gene lists read by software from the paper's tables and supplementary files (Rummagene). Names were converted to human gene symbols, whatever the organism studied; row order is not kept.

Genes (6): P2RY14 P2RY13 ADORA2A AMPD3 ADORA3 ADAR
Column: v1.xml-Table_2-Biopsy; v1.xml-Table_5-Gene_symbol

Genes (5): ADORA2A ADORA3 ADARB2 P2RY14 ADAR
Column: v1.xml-Table_3-Gene_symbol

Genes (5): AMPD3 P2RY13 P2RY14 LPAR6 ADAR
Column: v1.xml-Table_4-Parametric_p-value

Genes (7): C3 APOE ADORA2A HMOX1 CXCL2 IGF1 ADORA3
Column: v1.xml-Table_6-Specimen

Paper: PMC2697273
